Paper: PMC11163707
Source: Rummagene, which extracts columns of genes from supplementary tables. Genes are given as human symbols even where the study used another organism, and not in the table's order.

Column: 12864_2024_10449_MOESM2_ESM.xlsx-ST19-Unnamed_2
Genes (26): ZZEF1 NUP210 ACP2 SLC9B2 WDR72 GATM RHOC SLC4A1 CPS1 SLC22A2 NAT8 HFE TNNT3 ATXN2 COX5A GLYAT MSRA PHB1 SLC39A13 SLC39A8 ATG7 AS3MT ATG13 NOS3 AKR1B10 MTHFR

Column: 12864_2024_10449_MOESM2_ESM.xlsx-ST20-Unnamed_2
Genes (17): AS3MT RHOC HFE TNNT3 CPS1 MTHFR NOS3 PHB1 SLC39A8 MYH14 GATM WDR72 ATG13 GLYAT NAT8 NUP210 SLC39A13

Column: 12864_2024_10449_MOESM2_ESM.xlsx-ST21-Unnamed_2
Genes (9): ERBB4 RBKS BDH2 EXOG GATM CPS1 PPTC7 SLC9B2 CAPRIN2
